Paper: PMC11127769
Gene lists read by software from the paper's tables and supplementary files (Rummagene). Names were converted to human gene symbols, whatever the organism studied; row order is not kept.

Column: aa-23-1134-file002_afae102.pdf-3-S26
Genes (7): RPS18, RPS19, RPS20, RPS21, RPS23, RPS24, RPS25
